Paper: PMC7400504
Source: Rummagene, which extracts columns of genes from supplementary tables. Genes are given as human symbols even where the study used another organism, and not in the table's order.

Column: biomedicines-08-00179.nxml--Name
Caption: development, such as SOX2, β-catenin (CTNNB1) and EOMES, were selected as top upstream regulators (**Table 3**)  Top upstream regulators predicted by IPA acting during late differentiation stagesSOX2CTNNB1HNRNPA2B1EOMESTAF4
Genes (5): TAF4, EOMES, SOX2, HNRNPA2B1, CTNNB1
